Paper: PMC12721125 (part 10 of 164)
Source: Rummagene, which extracts columns of genes from supplementary tables. Genes are given as human symbols even where the study used another organism, and not in the table's order.

Column: peerj-13-20467-s006.xlsx-c5_go_v2023_2_Hs_symbols-Unnamed_50
Genes (2300): RBM24, ALX4, ATR, PDE8A, CX3CL1, EPO, FGF20, ALG2, ZNF830, CENPN, RAB8A, CASP9, CEBPG, RRH, AP3B1, BAIAP2L1, RNF213, YWHAZ, HTR5A, GUF1, SPI1, SCN10A, EID2, GSR, GPX1, SH2D1B, CD33, KCNJ3, VPS33B, MYOC, BPIFA2, GDF5, EPN2, AEBP1, MYADM, STXBP1, PCDHA7, PDGFA, FIG4, DNAJA4, HCAR2, PRKD2, STAC, TMPRSS4, F12, DDIT3, IRF6, INO80, BOD1, CD47, RGS14, FLRT1, MEF2A, FGF2, IFNB1, GRIA1, HECW1, SOS1, MLANA, POU4F2, CDT1, CSF2, ARHGAP5, BICDL1, MAG, AVEN, MLH1, GPD1L, TADA2A, MORC3, GM2A, CTDNEP1, TGFBR2, ATP13A2, CAMSAP3, PIBF1, MYH14, MYB, LGI4, HOOK1, CATSPERE, LPAR2, ZFYVE1, TK2, IL6R, CST1, SHH, EIF2S2, N4BP2L2, PABIR1, ASB1, CCL5, RBMX, CLASP1, RAB7A, PRKAA2, CLCN3, LYPLA1, COL5A1, BEST1, SEC61B, RANGAP1, SLC16A11, MT3, SLC6A1, ARID2, MAT1A, ARRB2, OR5B2, APOC2, DAPK1, MARCHF7, ENG, CDKL3, SCD, MTOR, IL12RB1, IFI35, TRIOBP, IL1RAP, FRK, BGLAP, HGF, DNAJB6, MARCHF1, DCAF15, ULBP3, GSTO2, MPHOSPH8, GRPEL1, COPRS, PELP1, CRYAB, EVI2B, PRSS37, CLU, MYOCD, BPI, CTPS1, EGFR, DVL2, CARD18, ANXA3, DAGLB, BCL10, KAT6A, GRIN2A, IDH1, SLC41A2, ITGB3, HBZ, DYNLT5, ADRB1, RFTN1, IQGAP1, GORAB, ALOX5, ROBO1, PPWD1, GPR35, SALL1, CAPZA3, RAB21, POLDIP2, ITGA3, CDKN2A, CDC5L, FUNDC2, HSPBP1, DCTN1, PDE12, ELAVL4, ARK2N, ANXA6, PLAUR, CDKN1C, ANTXR1, FZD10, CDK5R1, EP300, CCNT2, TAF9B, HOXB6, RAB11FIP2, AP3M1, CIRBP, FERMT1, BTAF1, MDFIC, PRKG1, C1GALT1C1, UGT1A8, HAVCR2, AKAP9, CREBBP, SLC38A9, H1-3, LAMTOR3, OR10A6, KCNE2, HTR3B, ATG7, JAM3, EHD3, ZBP1, ALDH1A3, RIC8A, MICB, KRT20, GALR1, CBLC, MRPL22, HTR1F, QDPR, LAMTOR2, SUGCT, CHEK1, SPPL2A, EDAR, BCL11B, GPLD1, DCLRE1C, CD24, RELN, AMOTL2, LAMTOR5, HES5, GPR37, CASS4, EXOSC2, VEGFB, GHRHR, CYP4F2, HOMER1, MYRIP, SYN3, DACH1, MCM7, PLD6, GRIP2, ATP1B2, IL23A, CHRNE, PDK4, HMBOX1, ARL2, PLXNA2, BUB1B, PSMC2, AVPR1B, IL20RA, KCNA7, KLF4, PICALM, NDUFS6, DDX11, TNF, SLC44A5, SNAP29, BMP4, SSC5D, MECP2, LCLAT1, ORAI1, MKNK2, PDCD6, KCNA5, CRABP2, MBTPS1, CSNK1A1, RFLNA, SLC25A29, HSF2BP, PRAMEF6, ATXN2, FEZ2, CBS, CHML, ARHGDIG, ASB9, RFWD3, HSPA1A, PCNA, PGLYRP1, IFI16, FAM110A, HTR2A, ARHGAP30, DLX2, BCOR, RUNX1, PIK3CD, BLOC1S4, JAG1, ZWILCH, CENPI, SLC25A5, HSD17B4, HERC4, JDP2, HIPK2, SMC6, BAX, ARHGAP33, DDIAS, CCL1, TMEM64, GASK1A, PPP1R17, HLA-E, TEX12, CASP3, CHRNA9, ATP6V0C, ADNP, SLC10A3, ERCC1, TNFSF4, MALSU1, BORA, ANXA2, HTR2B, NOCT, HDAC1, TRIM72, CCDC102B, TFE3, IFNA6, TRIM38, ADPRM, CDK5RAP2, CAT, CHD7, HNRNPA1L2, DNM1L, CTSZ, SORCS3, SEMA3C, EXT1, APOB, LHX1, CALCA, EGF, HLA-DRB4, ECHDC2, SLC25A1, RPS18, FLNA, MMGT1, KCNK2, FLVCR1, VCAN, OGG1, PIGQ, CLN8, SPPL2B, TNFAIP6, STAG3, EXO1, CCL11, USP38, MAGEC2, CYP27A1, SLC16A8, BCAP31, ANXA8, AXL, OTX2, GATA2, LILRB2, ARHGEF2, CXCL12, CLEC3B, CDCA5, SESN2, EIF2S1, RCSD1, CACNA1E, MEIS1, FGFR1, TXK, AGER, RSPH9, VEGFC, DNAJB1, ASB17, ATF4, PRSS12, RBM22, DLG5, TARDBP, ANKLE2, NAXE, ATIC, ANAPC2, LRP2, CCR7, MALT1, CXCR1, SLC6A7, MRPL57, PDLIM7, F3, CLXN, AICDA, UNC93B1, TRPS1, TM4SF5, ALS2, LPGAT1, NDUFAF2, PWP2, PPM1F, ATP6V1G1, IL15RA, GZMB, NR4A1, ACSS1, GBA1, CAPZB, BCL2L1, AVPR1A, BTG2, DCP1A, PPIA, NCOR1, H3-4, C5AR1, CD4, DPP9, RAB7B, JAK3, ELF1, CORO2B, DAPL1, ANO6, CENPV, DEDD2, RCC2, IL10, ELOVL5, ENPP7, GOLGA4, FTSJ1, EDN1, TMEM38B, TAS2R20, SNX10, RBFOX2, KIF25, PGAM4, PLA2G7, CD28, PTPRU, MMP14, DEK, CSMD1, MOSPD2, LEMD3, PIK3CA, TUT1, EDN2, AP1B1, ST8SIA2, CSRP1, ADRB2, ARL6IP1, PML, HSPE1, CAMKK1, SLC38A2, SGPL1, FGL2, BARHL2, CHEK2, ANTKMT, ZFP36L2, SLC25A38, CSE1L, MED21, ANP32E, HTRA3, BMP7, ANGPTL4, NSUN2, NAE1, PLEKHF1, PLCG2, FABP3, NUDT14, CR1L, NPHS2, USP44, MSC, HOXD11, CTNS, CYP2A13, MYH9, DYNC1LI2, PRKAG2, NR1H3, JAK2, IL12B, ELAPOR1, ETV2, B4GALNT3, KCNQ1, PCDH12, EEA1, ITGA4, USP22, TAF9, SKI, VPS52, RAB27A, H2BC12L, EBF2, SYT17, NXF2, TMEM67, ADORA1, PTN, AMELX, HCN1, B4GALNT1, EXOSC4, CAMSAP2, GRID1, ALDOA, ASCL2, CACNG7, IL10RB, CCND1, GDF6, RUVBL2, HOXD13, NDRG2, CWC22, KIF1C, AMT, CYP2W1, FUT1, CHMP4C, GATA1, PRKAR1A, DIPK2A, FKBP9, ADCY7, ZNF281, MAP9, FOXN4, FAM20A, NOD1, NDUFA13, SLC25A32, HEY2, LCP1, APC2, GRIK3, E2F4, CNGA2, TSPAN8, TFRC, NAGLU, THBS1, NDEL1, SEC23B, NLRP6, ALK, RGCC, EIF3A, PDLIM3, TENM2, CCNB2, KRAS, AIM2, LRG1, SDC4, NFAT5, PWP1, LRAT, CLDN4, LARP1, DHX8, NPY2R, SRC, KCNJ12, ASIC2, SETD5, C3, AREL1, GGTA1, GRM1, CCL19, PIH1D1, FAS, COXFA4L2, MET, MLLT3, APOBEC3G, ELOVL6, MT-ND1, CCNI2, STAMBP, NPSR1, DKK1, FCN1, CTTN, CEP63, PKIB, PRTFDC1, PSMC6, LAMTOR4, PDLIM5, H2BC4, EFNB2, CUL5, CCDC34, ITGAV, DEFB124, SEMA4D, ZBTB1, MBD3, CEBPB, CEP135, TACR3, UPP1, LRPAP1, PPARA, SERPINB6, FZD6, B4GALT6, HSPB6, KRT25, HNRNPA1, RAF1, GSK3A, GCLC, CRBN, ATF2, KLRC2, PLXNB3, NEURL1, PDE2A, PI16, HUWE1, PHF23, SAP30L, GABRB1, PROX1, SLC5A3, SNX9, DSCAM, LONP2, CCT6A, INSIG1, HYAL1, CACNA1D, CNIH2, HNRNPD, ROR2, TWIST1, RAP1A, CRTC3, SNRPA1, SIRT1, CYP24A1, NT5C, PNKP, MRPS15, C1QTNF12, MCRS1, BMP2K, ANO4, KCP, PLD1, PARP2, SLCO2B1, MIP, CARMIL2, CLDN23, SCARA5, MYMK, DCUN1D3, BRD1, NIT1, NAT8, INS, KLK5, PLAT, SEC16B, ST3GAL5, PLA2G4B, NSD2, RETSAT, DUOXA1, ATP2C2, CYP4F22, ANO5, SMPD1, CREB1, ATG9B, EPRS1, FOXA2, ATP1A1, CNN2, GAB4, CACNA1H, NF1, AHR, ETS2, TIRAP, ITGB7, HLA-DQB1, PHETA2, CHRM5, ANPEP, FBXL17, BMP10, ATP2A2, NEU3, THPO, DST, ATP6V0D1, ITPA, ATP1A4, PRMT5, FOXM1, C9orf72, GABRA2, GABARAP, CDK5RAP3, MAP10, CYP3A7, AP2M1, DCSTAMP, PDE6C, PAF1, USF2, RPL38, TRIAP1, IL4R, SREBF2, UPB1, SPSB4, MTMR4, PDXP, SLC7A5, LANCL2, DAB2IP, DISC1, FAR2, PSRC1, DIRAS3, NKX2-5, SMPD3, CROCC, RAD51AP1, REC8, ARNT, ING3, IL33, FRS2, ARHGEF5, PHOX2B, HBEGF, ILK, MAPRE1, ATN1, PPP1R13L, SLC39A6, EEF2K, OR10J5, GRHL3, KPNA4, HTR1B, PLSCR2, SMYD2, EZR, PPFIA3, CDH5, SPAAR, SULT1A2, PDGFB, FMR1, GCC2, BICD1, MAPK8IP1, AQP4, RIPPLY1, TCP11, ANGPTL6, H3C3, C14orf39, ALCAM, RDH13, SIRT4, TDO2, CD3E, AVP, ADA, NRCAM, CDC42, EMG1, MAPK10, MTNR1B, HYAL3, NDUFAF7, ATPAF2, CHMP3, NFATC2, PHLDA2, PYGO2, MAP1LC3A, CLIP3, EIF3K, ATP7A, NAPSA, REST, UTP4, MRPL49, CD34, ALAS2, CHRM3, CALR, PXDN, MAPK14, LBP, EXOC4, CORO1A, CDC73, CACNG2, BNIP2, IKBKB, PARK7, EFNA1, ALPK2, GREM1, RHNO1, GLG1, KCNH2, PRG3, SYT3, CASR, TPPP, AURKA, SLC23A2, CAMTA2, HK2, CXCL11, BAG2, METTL5, DEFB104A, SCARB1, OSR2, PRKCD, WHRN, EFCAB7, NLGN1, ADORA2A, CAPN10, MYO5A, RPL32, CROT, DNAJC27, KIF3B, AZU1, FRMD1, CLCN2, ELP3, EPHA2, NTRK1, CACTIN, CHCHD3, CALM1, GSTZ1, SKAP1, STAT1, ARHGAP39, CYP51A1, XKR6, DHRS4L2, HMGN2, USH1C, CXCL17, ALKBH1, KCNE3, DDX51, GIT1, PDIA3, CFAP97D1, PTEN, CFTR, MBTPS2, GABRG1, GBP3, KAT7, TICAM2, LRRTM2, CYP2C8, ENO1, FN1, XRCC6, MICA, ASH2L, TWF2, HSPG2, CARD9, CHERP, PIP5K1C, PEX5L, CRKL, RNF183, SLC35B4, ATP5MGL, CYTH1, PRKRA, STING1, POMGNT1, CD207, PSMB2, FBXL2, CCDC13, STK38, CARD8, BHLHA9, AK6, WNT3A, UNC119, RNF14, CTU1, H1-2, PSMF1, CFAP410, BID, BMP6, HTR1D, HDAC6, SNX18, KLF15, GOSR2, ATP8A1, TTLL8, PRXL2A, CANX, CA4, LEF1, TSN, CD1C, RAB11A, RAMP2, TBX20, ATP6V1B1, PMS2, SCAF8, COL8A1, TMEM120A, AP1S1, HMGCS2, NRG3, BZW1, MAP1B, IL18R1, RUNX2, SERPINE1, PAXIP1, WT1, EPHB2, MED1, KANK1, ABCG2, AOC1, TSC2, LRP1, ARID4B, CYB5R2, CLIC2, IL15, RRAGC, DHFR, CHRM2, ATP4A, CCL4, ACSM2A, HMCES, LUM, SAMHD1, MAPDA, CFAP53, PRKCE, FOSL1, S100A10, GATA5, RAB5A, CCL24, NSG1, GCNT1, PGM5, DRD1, IL1R1, NLRP12, RNASEH1, MMP8, EML2, DOT1L, ATG5, SCN5A, ALDH3B2, NABP2, AKAP12, ENO3, NPHP4, INTS2, ATP5MC1, SSTR3, MAD2L2, SLC37A1, FCGR3A, ALDH6A1, SARNP, B4GAT1, NPPA, OR11H7, GOLGA8A, LMNA, MAPK13, HLA-DRA, PDCD6IP, FBH1, LIPI, RC3H2, CD109, ACBD7, ENTPD5, ING5, GLI3, ZRANB3, CD274, DPP4, PLAU, KCNG1, DTX3L, ATP5F1D, GPR143, CCBE1, ID4, ANGPTL3, PSAPL1, RALA, EGLN2, TAF1, NTSR1, SPIRE2, LIN28A, FKBP1B, NUF2, IFNA14, AKAP1, ARL8A, CDHR3, KIF16B, KDM4C, SEMA5A, HAL, PLCB1, AQP7, PTGS2, ATG12, HYAL2, TSC1, DISP3, FBXO30, APOC1, JSRP1, EPS8, SEC24D, SENP7, CIT, AUP1, AIDA, UXT, NRTN, ATP6AP2, RPGRIP1L, CACNA1S, MAP1LC3B, SH3YL1, EFNA5, CC2D2A, CYCS, FEN1, DSPP, FGF8, VTN, PLN, CDA, CHD1, TRDN, PTCH1, RHEB, PBRM1, CIB2, PJVK, JPH2, CDC27, LDHAL6A, ORM1, NR2F2, TKTL1, GNPAT, ATP10B, CRK, ARG1, CASP8, HRH2, ADCY6, ACSM6, FAM86B1, CCN3, NUMA1, TRPV1, GUSB, CADM1, IFNAR2, MADD, KSR1, ARIH2, CLIC5, RTF2, IL4I1, KIF18A, ATP8B4, AGTR2, SLC13A3, MMS22L, TMC2, STX12, CFAP77, STAP1, CYP2D6, ITGB1BP1, GCG, NEIL3, HSF1, TNFSF10, PHLPP1, SIRT6, H4C9, SMG6, CPNE6, BAZ1A, VCAM1, CFAP54, DCN, ZP4, TIPARP, DNAJA1, BAHD1, SETD1A, AKR1A1, STAT3, VAMP7, SPTA1, TAF7, CSGALNACT1, ATP6V1C1, PLA2G5, SCN3B, F2, JMJD6, XRCC5, CPS1, CA7, VPS4A, ASAP1, PIGW, MAVS, CYP3A5, NFS1, EZH1, RTEL1, CAMKK2, TCIRG1, CDC42EP5, KIF26B, F11R, MBLAC1, CRLF1, PUS3, FBXW8, MYOG, MED12, IER3, BRCA2, CTBP1, NGFR, SRGAP2, CACNB2, GDF11, VDAC1, KIFAP3, CDH2, CTNNAL1, DNAAF10, UNC13A, UBB, COX5B, CCR5, IGF1R, CAV2, ATP2B3, FIGNL1, ETNK2, ANAPC7, ZNF322, SLC6A4, KRTAP10-11, CYP2J2, CHMP2A, GH2, MSN, VCP, EDNRB, IL17A, KIF2A, CKAP2, CRISPLD2, VPS35, GLI2, NACA, CTDSP1, PTK2, AHDC1, EPHA1, IRS2, ARL6IP5, GRK1, CNIH4, CHODL, IMMT, PAX2, PHKG2, ARHGAP44, ODAD3, LRP8, CDHR4, PAX6, SUB1, NDC80, PRAP1, DCHS2, C4A, SEMA5B, TPM1, METTL14, PADI2, DYNC2I1, TDRKH, RSAD2, MTX1, AXIN1, TICRR, FABP1, NLRP1, TGFB2, BPNT2, DGKG, RBL2, PARP11, GABRA4, DOLPP1, PRDX5, BARX1, ADRA2C, ITPKC, NDUFA2, MED23, CCL20, MTR, CATSPERT, BTRC, SSH3, CISD1, NOTCH3, CDK1, DCP2, DGUOK, MDM2, FGF1, GATA3, CD1A, IL4, NOVA2, MATR3, HGS, IFT52, RGN, RTN4RL1, FKBP1A, MRPL23, GTF2B, KLRB1, VAV1, DHRS3, MAFB, AR, SMAD7, DBH, WNT5A, RAD9A, RPL24, GRIA4, ARHGAP32, FST, PUS1, CAMK2G, UFSP2, AKT1, MTMR1, INHBB, LIF, RELA, ARC, OPRD1, MRPL34, GGA2, LAD1, WNT1, NUP42, SCT, SEC22B, NFKBIB, SORBS3, CSNK2B, PDSS1, GGA3, ADK, SNAPIN, CCL7, PPEF2, HUS1B, MX1, THAP7, KIF3A, HSPA5, FBXW11, CYFIP1, WIF1, AP3D1, ETAA1, CHCHD1, GNA12, ISG15, SYT13, CDX4, ADORA2B, RNF103, ATP13A1, AOC3, ME2, COXFA4, SLC43A2, KIF27, PFKL, PTPRC, FAT3, TFAP2A, FMN2, HLTF, BCL9L, MRPL53, DDX17, HELT, TRIB1, FZD3, INPPL1, CKS2, CHD8, NR5A2, FBXO5, P2RX7, RPL26L1, SOCS3, CNTNAP2, ARRDC4, SLC27A1, COPG1, PRKAR1B, STARD4, BDNF, PIK3C2G, ANKRD34C, CBL, TESC, CTSC, FCN2, CCT3, DNER, FBXW5, CLIC4, PSMD10, ANXA7, SLCO1A2, SOCS5, CNBP, C2CD2L, XBP1, DSC2, SMAD4, FBXO22, RAMAC, CSF2RB, HOXC10, CXCL9, ACSBG2, GRAMD1C, APBB1, ELOVL3, RIPK1, DNAJC3, ROCK1, NHERF1, SNAPC5, HSP90B1, SLC5A6, ANGPT2, CHSY1, FTCD, TSG101, PLK1, EXOSC9, CLTRN, RPS5, ATXN7, CR1, AGBL4, CLEC1B, KNL1, SLC34A2, LY9, ATXN1, CEP43, TBXAS1, FOXO3, COL2A1, PLCL2, KLC3, CD74, NDUFB7, C8orf44-SGK3, DNAJC1, CST11, LHFPL4, CLCA2, ID2, EBI3, ITGA5, KATNB1, AKT3, SLC22A1, PLG, SERPINB9, RYR2, WDR93, HMGA2, RNF168, STXBP6, KL, TGFB1, LIN7C, HNF1B, CYBA, CYLD, HS3ST2, PTK7, HSP90AA1, MMP13, NANOS3, JCAD, CRHR1, WDR62, ADPRS, ESPNL, GADL1, UBASH3B, ARID1B, DUSP1, FZR1, CCL2, HRK, SSBP1, RPGRIP1, CARF, RPH3AL, PRKCI, MARCHF6, KCNH4, FOXP1, P2RY8, CYP19A1, HSPA8, ARAP3, SNCA, ZFAND2B, CDK12, MCM2, TXNDC2, RORB, BARHL1, DYNLL1, SPHK1, FZD9, PER1, BUB3, SS18, NME2, CHRNA7, C2CD3, CDC42EP4, CDH1, EZH2, ADTRP, TIFAB, SELL, MGAT4C, DUSP22, HPGD, AZIN2, PPP6R3, CPE, HELLS, EPM2AIP1, HCK, HLA-DPB1, SGF29, CHMP1B, PNP, LGR4, CCL21, GRIN2C, TMOD2, PLA2G2D, KCNC1, CDH10, IL17D, NCAPG2, ATP5IF1, CLDN12, SAV1, GPER1, DHX34, RIN3, INO80B, ADAMTS6, CYRIB, EIPR1, COL17A1, BTBD8, TNFAIP3, TRNT1, TRIM59, FGF18, FRMD8, MAGEA1, SCN4B, UGT2A1, CEP250, MAGEA3, FOXRED1, HFE, CCND2, BCR, CALHM1, PYDC2, FGG, TAF11L8, MMP2, UMPS, INPP5D, SPC24, STC2, FANCD2, AP3B2, TLR3, NR3C1, CYP4F12, MAPK11, HES1, AZIN1, TIAM1, SLC25A31, CKAP5, DPYSL5, GALNT4, PRLH, EXOSC6, DYNC1H1, METAP2, DYRK2, NOC2L, CAST, CDK6, AKR1C1, SERPINH1, BCL6, CFP, IMMP1L, HADHA, DRD2, MDM4, ATF6B, PHB1, B3GNT8, DHX9, ELAVL1, IGF2R, TAF11L11, NLGN2, HID1, TIGAR, SNAI2, PAK1, ARMCX6, METTL2B, WDR5, PTAFR, CD40, VPS13A, SKIL, ARPC4, EMP2, IFT80, GSTO1, CAMK4, BMPR1B, NPFFR1, COLQ, NETO1, POLR2E, PDX1, CLDN3, BCL2L12, IL6, SLC4A5, CSDE1, FICD, IL18, IREB2, SFRP1, TUT7, PTGDR, NOTCH1, EYA1, DENND4B, IFNG, GNAT3, CAV3, LDB1, CSGALNACT2, CLIP1, SPACA3, CYP2R1, CAPN1, TRPM2, C1QTNF3, PLOD1, NKD1, LEP, CDO1, FFAR2, CDC26, KCNQ4, SKIC8, HDC, PPARGC1A, VMA22, FOSL2, B3GNT2, RBM4, CMPK2, PRKAA1, QPCT, ARX, GNL3, PARP16, TREM2, PXK, SERPINB3, CST6, BBC3, G6PD, ACLY, ELF4, LSM14A, ZP2, COL6A2, TBX3, COPS5, SERPINB5, SNX4, BCL7A, CDKL5, LMAN2L, PTK2B, BMAL1, CKLF, NDRG4, CCL28, CRH, CASP7, ISG20, RPA1, PKD2, GPRASP1, ZMYND8, MYD88, POT1, CFL1, ARHGAP12, IRX3, IL13, MED11, ATP2B1, RAB10, NAT1, NDUFB9, SHISA7, CAPRIN2, H4C4, SNAI1, APCS, RPL39, DENND1B, CXCL8, CIITA, ATP6V1F, NELL1, TRIM37, APOA2, SNAP91, MMP3, UVRAG, YES1, VCL, RAB8B, MRGBP, AS3MT, ASAH2, FZD5, CD2, SNU13, GREB1L, PCM1, CDH17, METTL3, TMEM115, MAGED1, DDA1, ACOT8, STAU1, VIPR2, HABP4, THEMIS, CD300A, LTA, CAV1, TET2, PLA2G6, GLUL, DGKH, RAB39A, EIF2AK4, NR2F6, CLOCK, PTPN11, VPS33A, SPPL2C, COX7A1, ACTN4, DYM, RAB29, DND1, NKD2, OGFOD1, IFT122, EHMT2, PPP4R3C, SKOR1, DUOXA2, CACNA1A, GSDMB, NDUFB11, COXFA4L3, RIPK3, SYT8, DDX52, HDAC3, EDN3, F2RL1, SCAP, IFNLR1, ESPN, CBLN2, TNC, POLE, IRF1, ERBB3, GTPBP4, PPARG, ACVR2A, CEP76, CLN3, GRN, EEF1AKMT4, ZDHHC7, SLC16A13, OPTC, FOS, TPST1, CDK18, ARF6, CANT1, B4GALT7, BORCS7, CELF2, RAD18, CLDN14, NPHP1, NDUFS3, DNAJB9, ERBB4, EXOSC3, COX7C, MESP1, GNAT2, PRKCZ, TRMT1, CLTB, FOXF1, SHLD3, MUC2, FGF13, NISCH, BIRC2, RHOA, TNFRSF4, CHMP5, SLC28A3, TOMM70, PTPN2, KCNN2, SLC7A11, NKX2-2, GRIN2D, PTPN1, IFT43, XKR9, DMC1, PSEN1, SPART, ACSF2, KDELR1, CRADD, WNT11, ATP1B1, STRADA, KCNE4, ILDR1, GSTP1, LRRK2, UBL5, WDR91, OBSCN, HYAL4, S100A12, CRB1, SPP1, TLCD1, TASOR, MTHFS, ARL6, SESTD1, STOM, CD177, DDX5, WNK3, GCLM, CCDC63, LDLR, BCDIN3D, C1QA, HRAS, NOS3, KCNH1, AMER2, CARTPT, TH, THRAP3, FOXB1, HNRNPL, LCE1F, IL2, CPT1B, SLC7A7, NUDT19, ARHGEF15, CEP70, HSP90AB1, CEACAM1, HPN, SMYD1, ARFIP1, LSM11, RAPGEF2, ELOVL2, COG3, SEPTIN10, CPLX1, RBM47, WDR77, GLUD1, TGFBR1, PITX1, IAPP, SSH1, USP4, MCM3AP, C9, C5AR2, RAB32, ALPP, RPS14, CSNK1D, LRRK1, CALM2, CASQ2, STK11, KDM4A, TATDN1, CRISP1, EPHB1, ENDOD1, FCRL3, CPNE3, CDX1, RTP4, C2CD5, IL1B, NFKBIA, FLCN, DDX27, ANK3, KIAA0319, STOX1, PHLDA3, WNK1, COQ6, RBPJ, PLA2G2E, NSMCE2, EPPK1, ARF4, GOLPH3, METTL2A, ATP5PD, FBXO38, DVL1, UBE2N, BAG4, ZP3, TIMM50, ANK1, ARL3, RPLP0, LCMT2, LYN, TNFSF9, HIF1A, SUPT6H, CATSPER2, ECM1, NCBP1, SIX2, CCR1, H2BC21, CNOT4, RIGI, CACNA2D4, CTSF, SULT1A1, CFHR1, MAP3K4, MT-ND3, PCMT1, HNRNPU, GLI1, RGS2, BBS7, ERCC8, CDH13, FGL1, TDRD6, KRT73, NR1H4, TIMM22, ANKRD6, PLA2G15, CCDC141, ANKLE1, BBS1, SELENOS, EIF3D, TBC1D12, PRODH, TYMS, ARID5B, CRACR2A, TRAPPC1, ANKRD53, BLM, CD46, ENKUR, SIM2, PRKN, ZGPAT, PRKACG, HLA-DRB1, CACNA1G, RAB39B, NLRX1, DUSP19, ASPRV1, KIF20B, ITCH, RAD23A, CCL16, CAMK2D, EPS15, AGPAT1, NFATC4, RHOQ, CCNB1, ALOX12B, DNAH5, DNAAF4, COLEC12, GABRR3, AK3, ACAT2, MKKS, COX6A1, TAF3, C3AR1, TGS1, LRP4, SLC13A2, NDE1, ANKRD24, DNAL1, ALAS1, PNPLA2, ANKIB1, DRD4, IRX1, SUMO1, NDUFAF8, RSAD1, KCNJ2, NOG, SLC6A6, CTNND2, MAD1L1, TYROBP, ESPL1, CD226, CD209, BEST3, MCTS1, PPP1R1B, INHBA, KIF5B, CST9L, STUB1, CPNE5, TSPO, CYP2E1, CLCA1, TBC1D5, HEXB, UGT1A10, PDGFRA, HLA-C, CXADR, FAM171A1, RNF207, LAT, VDR, PDE6B, EIF6, CD36, ZMPSTE24, CXCL5, WDR35, PPP3CB, NNMT, RAB13, SLURP1, DHRS7B, SRCIN1, ITGB6, ARHGAP26, SLC17A6, USP14, FOXO1, ERC2, DAAM2, UBXN2A, CACNA1I, RPL7A, NIBAN2, TP53, CRY2, ADSL, HEXA, BHLHE23, RPL26, NCAPH, RDX, CNOT2, TJP3, FYN, ANKRD1, PHB2, DEFB103B, GABARAPL2, CACNG3, C8A, SF3B1, SLC35D3, HIP1R, NOD2, MARK1, COL3A1, ACSL3, CDK5, MEF2C, RPA2, TLR7, FXYD2, VEGFA, ACOT1, GNAT1, TCERG1, GRIPAP1, MYO1G, NPHP3, SPTLC1, CASP1, UFD1, IGF1, CHMP6, ARHGAP35, ALOX15B, THOC1, DLC1, MICU1, APP, CRIPT, GINS1, BCAT1, SLC38A8, GRIN2B, KIF2C, APPL2, PIK3CB, HMOX1, DLG3, APOA1, ANXA1, BCLAF1, EPHA5, MYC, C1QBP, OCLN, FOXP2, EPHA4, KIT, ASXL3, ING4, SYT5, SUFU, SLC26A11, ARHGAP1, TARBP2, CCRL2, P2RY11, HECW2, TLR4, ATP1A2, FECH, NKX6-1, CDK2AP2, DNAAF2, BLK, CASC3, BACE1, STAC3, YAP1, APLNR, UBE2D3, BECN1, BRCC3, CPNE1, HS6ST3, HLA-G, ALOX5AP, SYT2, SSTR1, MUL1, NPEPPS, TEX15, KRT23, NOS1AP, RACK1, INSR, CXCL2, CD44, NRARP, AXIN2, RAB27B, BAIAP2, MECOM, FES, CLMN, EXTL3, GLTP, ZNF675, PIP, CDK3, KAT2B, GAPDH, SMARCA5, CXCR4, LDAH, ANGPT4, BMP2, SEMA4B, XCL2, DFFA, SLC25A22, SLF2, PLET1, ATP8A2, TRAK1, GPR132, CCNL2, DLX5, SLC11A2, KCNJ8, SHISA9, FMN1, BTK, S100A6, CLDN1, CCT5, CXCL10, WNT10B, CBX2, BRF1, GOLGA6B, CASQ1, SPHKAP, RTN4, ISCU, MRGPRX2, CALD1, GJA4, ERBB2, PPA2, LIG4, NOX4, HAUS5, CA8, CYP26B1, MYRF, BFSP1, HNRNPA2B1, NODAL, ADGRV1, H2BC12, FASLG, ASCC2, KRT37, IL20, KMT5C, ELN, KLRK1, ARHGEF10, ENPP3, APLN
